Source: Rummagene, which extracts columns of genes from supplementary tables. Genes are given as human symbols even where the study used another organism, and not in the table's order.

Genes (167): AAAS, ADA, ADCY6, ADRM1, AGO4, AK1, AK3, ALYREF, APRT, ARL6IP1, ATM, ATRX, BCAM, BCAP31, BOLA2, BRCA1, BRF2, CANT1, CCNH, CCNO, CDA, CDC25A, CDK7, CETN2, CLP1, CMPK2, COX17, CSTF3, CUL4A, CUL4B, DAD1, DCTN4, DDB1, DDB2, DGCR8, DGUOK, DUT, EDF1, EIF1B, ELL, ELOA, ERCC1, ERCC2, ERCC3, ERCC4, ERCC5, ERCC6, ERCC8, FANCA, FANCI, FANCM, FEN1, GMPR2, GPX4, GSDME, GTF2A2, GTF2B, GTF2F1, GTF2H1, GTF2H3, GTF2H5, GTF3C5, GUK1, HCLS1, HPRT1, HUS1, IMPDH2, ITPA, LIG1, MNAT1, MPC2, MPG, MRPL40, NCBP2, NELFB, NELFCD, NELFE, NFX1, NME1, NME3, NME4, NPR2, NT5C, NT5C3A, NUDT21, NUDT9, PCNA, PDE4B, PDE6G, PNP, POLA1, POLA2, POLB, POLD1, POLD3, POLD4, POLE, POLE4, POLH, POLL, POLR1C, POLR1D, POLR1H, POLR2A, POLR2C, POLR2D, POLR2E, POLR2F, POLR2G, POLR2H, POLR2I, POLR2J, POLR2K, POLR3C, POLR3GL, POM121, PRIM1, RAD23A, RAD23B, RAD51, RAD52, RAE1, RALA, RBX1, REV3L, RFC2, RFC3, RFC4, RFC5, RNMT, RPA2, RPA3, RRM2B, SAC3D1, SDCBP, SEC61A1, SF3A3, SMAD5, SNAPC4, SNAPC5, SRSF6, SSRP1, STX3, SUPT4H1, SUPT5H, SURF1, TAF10, TAF12, TAF13, TAF1C, TAF6, TAF9, TARBP2, TK2, TMED2, TP53, TSG101, TYMS, UMPS, UPF3B, USP11, VPS28, VPS37B, VPS37D, XPC, ZNF707, ZWINT
Column: jciinsight-10-172370-s068.xlsx-DNA_repair-Unnamed_1

Genes (118): AAAS, ADA, ADCY6, ADRM1, AK1, AK3, APRT, ARL6IP1, ATM, ATRX, BCAM, BCAP31, BOLA2, CANT1, CCNH, CDK7, CETN2, CLP1, CMPK2, COX17, CSTF3, CUL4A, CUL4B, DAD1, DCTN4, DDB1, DGCR8, DGUOK, DUT, EDF1, EIF1B, ELOA, ERCC1, ERCC2, ERCC4, ERCC5, FEN1, GMPR2, GPX4, GTF2A2, GTF2B, GTF2F1, GTF2H1, GTF2H3, GTF2H5, GTF3C5, GUK1, HCLS1, HPRT1, HUS1, IMPDH2, ITPA, LIG1, MPC2, MPG, MRPL40, NCBP2, NELFB, NELFCD, NELFE, NFX1, NME1, NME3, NME4, NT5C, NT5C3A, NUDT21, NUDT9, PDE4B, PNP, POLB, POLD1, POLD3, POLL, POLR1C, POLR1D, POLR1H, POLR2A, POLR2C, POLR2D, POLR2E, POLR2G, POLR2H, POLR2I, POLR2J, POLR3C, RAD23B, RAE1, RALA, RBX1, RFC2, RFC3, RFC4, RFC5, RNMT, RPA2, RPA3, RRM2B, SDCBP, SF3A3, SMAD5, SRSF6, SSRP1, STX3, SUPT5H, SURF1, TAF10, TAF12, TAF6, TK2, TMED2, TSG101, UMPS, UPF3B, USP11, VPS28, VPS37B, XPC
Column: jciinsight-10-172370-s068.xlsx-DNA_repair_Podocyte_proteom-Unnamed_1

Genes (44): CCNH, CDK7, CETN2, CUL4A, CUL4B, DDB1, DDB2, ERCC1, ERCC2, ERCC3, ERCC4, ERCC5, ERCC6, ERCC8, GTF2H1, GTF2H3, GTF2H5, LIG1, MNAT1, PCNA, POLD1, POLD3, POLD4, POLE, POLR2A, POLR2C, POLR2D, POLR2E, POLR2F, POLR2G, POLR2H, POLR2I, POLR2J, POLR2K, RAD23A, RAD23B, RBX1, RFC2, RFC3, RFC4, RFC5, RPA2, RPA3, XPC
Column: jciinsight-10-172370-s068.xlsx-NER-Unnamed_1

Genes (33): CCNH, CDK7, CETN2, CUL4A, CUL4B, DDB1, ERCC1, ERCC2, ERCC4, ERCC5, GTF2H1, GTF2H3, GTF2H5, LIG1, POLD1, POLD3, POLR2A, POLR2C, POLR2D, POLR2E, POLR2G, POLR2H, POLR2I, POLR2J, RAD23B, RBX1, RFC2, RFC3, RFC4, RFC5, RPA2, RPA3, XPC
Column: jciinsight-10-172370-s068.xlsx-NER_Podocyte_proteom-Unnamed_1

Genes (7): APRT, DAD1, GPX4, GTF2H1, NME1, RAD52, TK2
Column: jciinsight-10-172370-s070.xlsx-snp_list_withAF_withBet-geneSymbol; jciinsight-10-172370-s070.xlsx-snp_list_withAF_withBet-ensg; jciinsight-10-172370-s071.xlsx-final_output-geneSymbol; jciinsight-10-172370-s071.xlsx-final_output-ensg

Genes (51): AKT1S1, CCNH, CDK7, CETN2, CUL4A, CUL4B, DDB1, DDB2, EIF4EBP1, EIF4EBP2, EIF4EBP3, ERCC1, ERCC2, ERCC3, ERCC4, ERCC6, ERCC8, GTF2H1, GTF2H3, GTF2H5, HIF1A, ITGB2, LIG1, MNAT1, PCNA, POLD1, POLD3, POLD4, POLE, POLR2A, POLR2C, POLR2D, POLR2E, POLR2F, POLR2G, POLR2H, POLR2I, POLR2J, POLR2K, RAD23A, RAD23B, RBX1, RFC2, RFC3, RFC4, RFC5, RPS6KA1, RPS6KA2, RPS6KA3, RPS6KB1, RPS6KB2
Column: jciinsight-10-172370-s072.xlsx-7B-features_plot

Paper: PMC12220965
